Paper: PMC6129146
Gene lists read by software from the paper's tables and supplementary files (Rummagene). Names were converted to human gene symbols, whatever the organism studied; row order is not kept.

Column: peerj-06-5239-s002.docx-0-Men
Caption: The top hub genes for both genders have been demonstrated in Table 2 and **Table S2**  DEGs present among top hub nodes of two gene expression data were selected ( GSE38718 and GSE25941) based on the GeneMANIA reconstructed networkFull hub genes  Click here for additional data file
Genes (21): PIAS2 PIAS4 PSMA1 PSMA3 PSMA4 PSMB1 RPL11 RPL12 RPL24 RPL27 RPL6 RPS16 RPS3 RPS5 SERPINA1 SERPINB2 SERPINB4 SERPINE1 SERPINE2 SERPINF1 ZMIZ1

Column: peerj-06-5239-s002.docx-0-Women
Genes (8): ADIPOQ GPC3 ITGB6 MNDA PCK1 PLIN1 PRL PROK2
